Paper: PMC4872133
Source: Rummagene, which extracts columns of genes from supplementary tables. Genes are given as human symbols even where the study used another organism, and not in the table's order.

Column: srep26093-s10.xls-1-Gene_names
Caption: Supplementary Dataset 9
Genes (566): AAMP ABCD3 ABCE1 ABHD10 ACAA1 ACADVL ACBD3 ACO1 ACOT1 ACOT9 ACTG1 ACTR1A ADSL ADSS2 AGK AGL AGR2 AHNAK AK2 AKR1C1 ALDH16A1 ALDH18A1 ALDH1A1 ALDH2 ALDH3A2 ALDOC ALG3 AMOT ANAPC7 ANP32B ANXA1 ANXA2 ANXA5 AP1M1 AP2M1 APEH APMAP APOBEC3B APOO AQR ARF5 ARF6 ARFGAP3 ARPC1A ARPC1B ARPC5 ASNS ASPH ATG3 ATL3 ATP5MF ATP5MG ATP5MK ATP5PF ATP6V0A1 ATPAF1 BAG2 BAG3 BCAS2 BCL2L13 BCLAF1 BLVRB BPNT1 BSG BYSL C12orf57 C1QBP CA2 CALD1 CAND1 CANX CAP2 CAPN1 CAPNS1 CBFB CBR1 CBS CCDC124 CCN2 CCT8 CDC123 CDC5L CDC73 CDK2 CDK4 CDKN2A CELF1 CERS2 CFDP1 CHD1L CHP1 CIRBP CKAP2 CKB CKMT1A CLASP1 CLIC1 CMBL CNN2 COIL COLGALT1 COMMD4 COMT COPS2 CORO1B COTL1 COX6B1 COX7A2 CPSF2 CPSF6 CRIP2 CRKL CRTAP CRYZ CTNND1 CTPS1 CTSB CTSC CUL2 CUL4B CWC27 CYP51A1 DBNL DCAF13 DCK DCTN2 DCTPP1 DCUN1D5 DCXR DDB1 DDX1 DDX17 DDX18 DDX39A DDX39B DDX50 DENR DFFA DHPS DHRS7 DHX29 DIABLO DIS3 DLD DNAJC2 DNTTIP2 DOHH DPM1 DPP3 DPYSL2 DSTN DUSP3 DYNLL1 EBNA1BP2 ECHDC1 EEF1A2 EFHD2 EIF1 EIF2S1 EIF4A3 EIF4H ELAC2 ELOVL1 EMD EML4 ENAH ENOPH1 EPHA2 EPHX1 ERI1 ERO1A ESD ETFB EXOSC2 EXOSC3 EXOSC7 EZR FAR1 FBXO2 FDPS FEN1 FERMT2 FHL1 FIS1 FKBP1A FKBP5 FKBP8 FLNA FUBP3 FXR1 G6PD GAPDH GATD3 GCLC GCLM GEMIN4 GET3 GFUS GLA GLO1 GLOD4 GMPPA GMPPB GNL3 GNPDA1 GNPNAT1 GOLPH3 GPD2 GRWD1 GSR GSTM3 GSTO1 GSTP1 GYG1 H2BC13 H2BC26 HACL2 HADH HCFC1 HDHD5 HEATR3 HEBP1 HECTD1 HEXA HEXB HIBADH HLTF HMBS HMOX1 HNRNPA3 HNRNPDL HNRNPH2 HPRT1 HSD17B11 HSD17B12 HSD17B4 HSPA1A HSPE1 HSPH1 HTATSF1 IARS1 IDH1 IFIT5 IFT25 IGF2BP1 IGF2BP2 IGF2BP3 ILK IMPDH1 IMPDH2 INA IPO11 IPO4 IRS4 ISYNA1 ITGAV ITGB1 KCTD12 KDM1A KHSRP KPNA2 KPNA3 LACTB2 LAMC1 LAMP1 LAMP2 LASP1 LGALS1 LIMS1 LMNA LPCAT1 LPP LRRC40 LSM12 LTA4H LUC7L2 LUC7L3 LYPLA1 MAGED2 MAP1LC3B MAP2 MARCKS MCCC2 MDN1 ME1 METAP2 MIX23 MKI67 MLEC MOB1A MOV10 MPI MPST MRE11 MRI1 MRPL23 MRPL47 MRPL49 MRPL50 MRPS17 MRPS34 MRPS35 MSN MT-CO2 MTR MTX2 MYBBP1A MYH10 MYH9 MYL9 MYO1B MYO1C MYOF NAA50 NASP NAT2 NCAPG2 NCAPH NCDN NCEH1 NCKAP1 NDUFB10 NDUFS1 NDUFS8 NENF NES NFKB2 NFU1 NHERF1 NIP7 NIT2 NONO NOP2 NPC2 NPM1 NQO1 NSDHL NT5C2 NT5DC1 NT5DC2 NUDCD1 NUFIP2 NUP107 NUP214 NUP85 NUP98 NXN OAT OCIAD1 OGFR OGT ORC3 OSBPL9 OXCT1 PAFAH1B3 PAIP1 PAPSS1 PARP1 PARVA PBDC1 PBK PCBP2 PCK2 PCYT1A PDCD10 PDCL3 PDHB PDLIM1 PDLIM5 PEBP1 PFAS PFDN6 PFKL PFKM PFKP PGAM5 PGRMC1 PHGDH PIN1 PIN4 PLAA PLD3 PLEC PLIN3 PLOD1 PLOD2 PLS1 PLS3 PMVK POLD1 POLDIP2 PPAT PPIB PPME1 PPP2R5A PQBP1 PRDX4 PRIM2 PRKD2 PROCR PRPF19 PRPF4 PRPS1 PRPSAP2 PRRC2C PSMD10 PSMD14 PSME1 PSME2 PSMF1 PSMG1 PTCD3 PTGES2 PTGR1 PTMA PTPN11 PUM3 PWP1 PYCR2 PYGL RAB10 RAB18 RAB21 RAB32 RAD21 RAD50 RANBP1 RBBP4 RBM10 RCC1 RCN1 RECQL RHEB RPA3 RPAP3 RPL22L1 RPL28 RPS11 RPS27 RPS28 RPTOR RRAS RRAS2 RRM1 RRP1B RRS1 RTCA RTCB RTN4 S100A10 S100A11 S100A13 SAAL1 SACM1L SBDS SCAMP3 SCFD1 SCP2 SEC24D SEC61B SEPTIN11 SEPTIN9 SERBP1 SERPINH1 SF3B5 SFN SFPQ SH3BGRL3 SHTN1 SLC1A5 SLC25A11 SMARCA5 SMC1A SMC3 SNRPA SNRPC SNRPG SNX6 SOAT1 SON SORD SPAG9 SPR SPTLC2 SQOR SQSTM1 SRI SRP14 SRPRB SRSF10 STAG2 STAT1 STT3A STX7 SUPT5H SUPT6H SYMPK TAGLN TALDO1 TBCD TCEA1 TCOF1 TES THOC3 THUMPD1 THUMPD3 TIA1 TIMM13 TIMM17A TJP1 TK1 TMEM43 TMSB4X TOE1 TOM1 TPD52 TPM3 TPM4 TRA2A TRIP13 TRIP6 TRMT10C TSNAX TTN TUBB2B TUBB3 TUBB6 TWF1 TXNDC12 TXNRD1 TYMS U2AF2 UAP1 UBA3 UBE2C UBE2E1 UBE2G1 UBE2O UBE3A UBE4B UCHL3 UFD1 UGDH UGGT1 UPF1 UQCRFS1 USP14 USP15 USP9X UTP15 UTP18 VAPA VASP VCL VPS26A WASHC4 WDR1 WDR12 WDR26 XPOT YARS1 YME1L1 YWHAE ZC3H15 ZC3HAV1L ZYX

Column: srep26093-s11.xls-1-Gene_names
Caption: Supplementary Dataset 10
Genes (113): AAMP ABCE1 ACOT9 ADSS2 AGR2 AKR1C1 ALDH16A1 ALDH1A1 ALDH3A2 ALG3 ANXA5 APOBEC3B APOO ARF6 ARFGAP3 ASPH BLVRB CCN2 CDC123 CDC5L COMMD4 CPSF6 CRKL CTSC DBNL DHX29 DNTTIP2 DOHH DPM1 DPYSL2 EFHD2 ENAH EPHX1 ERO1A EXOSC2 EXOSC3 FERMT2 FUBP3 G6PD GCLC GCLM GFUS GNPNAT1 GSR GSTP1 HIBADH HLTF HMOX1 HSD17B12 HSPH1 IDH1 IFT25 LAMP1 LPCAT1 MAP2 ME1 METAP2 MRPL50 MYOF NCAPH NCEH1 NDUFS1 NES NIP7 NPC2 NQO1 NUDCD1 NUFIP2 OAT OSBPL9 OXCT1 PCK2 PFKP POLDIP2 PQBP1 PRRC2C PSMG1 PTGR1 PTMA RAB10 RAD21 RAD50 RANBP1 RBM10 RPS28 RRP1B S100A10 SACM1L SBDS SCAMP3 SEC61B SFN SHTN1 SNX6 SOAT1 SPAG9 SQOR SQSTM1 STT3A TALDO1 TJP1 TK1 TRIP13 TXNRD1 UAP1 UBE2C UBE2G1 UBE4B UTP15 UTP18 VPS26A XPOT ZC3HAV1L

Column: srep26093-s5.xls-1-Gene_names
Caption: Supplementary Dataset 4
Genes (457): AAMP ABCE1 ABHD10 ABHD14B ACADM ACAT1 ACOT9 ACSL1 ADSS2 AGR2 AHCYL1 AIP AKR1C1 AKR7A2 ALDH16A1 ALDH1A1 ALDH2 ALDH3A2 ALDH7A1 ALG3 ANXA5 AP1M1 AP2A2 AP2M1 APOBEC3B APOO ARF6 ARFGAP3 ARHGAP1 ARHGAP17 ARHGEF7 ARL1 ARMC10 ARPC3 ASPH ATP1B1 ATP5MF ATP6V1H ATPAF2 BCCIP BIN1 BLMH BLVRB BRAT1 BTF3L4 C12orf57 CAP2 CAPRIN1 CASP3 CAVIN1 CC2D1A CCAR1 CCN2 CCT8 CDC123 CDC5L CDK5 CFL2 CHCHD2 CHD4 CIAO2B CISD2 CKB CLPTM1 CLTA CNBP CNN1 COMMD4 COMMD9 COPG2 COPS6 COX6B1 CPOX CPSF6 CPSF7 CRKL CSNK1A1 CSTF2 CTNNA1 CTSC CUL3 CUL4A CUL5 CWF19L1 DAP3 DARS2 DBNL DCTN1 DCUN1D5 DDRGK1 DDT DDX50 DHPS DHX16 DHX29 DIS3 DLAT DLGAP5 DNAAF5 DNAJA3 DNPH1 DNTTIP2 DOHH DPM1 DPY30 DPYSL2 DSP DTYMK DYNC1I2 DYNLL1 ECI2 EEA1 EEF1E1 EFHD2 EIF3J EMD ENAH EPHX1 ERI1 ERLIN2 ERO1A ERP44 ERRFI1 EXOSC2 EXOSC3 EXOSC7 FADS2 FAH FAM162A FASTKD2 FERMT2 FH FKBP2 FRYL FSCN1 FTO FUBP3 FXR2 G6PD GAK GALE GAPVD1 GART GATD3 GCLC GCLM GCSH GDI2 GEMIN5 GFM1 GFUS GLDC GLMN GMFB GMPPB GNE GNL1 GNPNAT1 GOLPH3 GORASP2 GPD2 GRB2 GRSF1 GSR GSS GSTK1 GSTP1 H2BC26 HACD3 HADH HDGF HEATR3 HEXA HEXIM1 HIBADH HIBCH HINT2 HK1 HLTF HMBS HMOX1 HMOX2 HNRNPA2B1 HNRNPLL HNRNPUL1 HSD17B12 HSD17B4 HSPA1A HSPH1 HYPK IARS2 IDH1 IDH3B IFIT5 IFITM3 IFT25 IKBIP INA INTS3 IPO11 IPO5 ITGAV ITGB1 ITPA KDELR1 KIF14 KIF4A KLC1 LAMP1 LAMP2 LAMTOR1 LAMTOR5 LARP1 LPCAT1 LRSAM1 LRWD1 LSM2 LSM3 MAD2L1 MAP1B MAP2 MBOAT7 ME1 METAP2 MFGE8 MGST3 MLLT11 MOV10 MRI1 MRPL1 MRPL13 MRPL38 MRPL4 MRPL44 MRPL49 MRPL50 MRPS27 MRPS35 MSH2 MSH6 MTAP MTHFD2 MTPN MYADM MYDGF MYG1 MYL9 MYOF NACC1 NAGK NARS1 NCAPD3 NCAPH NCEH1 NDUFA10 NDUFA9 NDUFB10 NDUFS1 NEFH NES NIBAN2 NIP7 NLRP2 NNT NOB1 NOC3L NOC4L NPC2 NQO1 NQO2 NT5DC1 NUBP2 NUDCD1 NUFIP2 NUP155 NUP50 NUP58 OAT OGA OGDH OGFR OGT OSBPL9 OXCT1 P3H1 PAK2 PARVA PAWR PBDC1 PCBD1 PCK2 PDAP1 PDLIM7 PDS5A PEPD PFKP PGAM5 PGM2 PGRMC1 PHGDH PI4KB PICALM PIN1 PIR PITRM1 PLS3 PNPO POLD1 POLDIP2 POLR2G PPA2 PPP1R7 PPP2R5A PPP6R3 PQBP1 PRDX1 PRKAA1 PRKACA PRMT3 PROCR PRP4K PRPF31 PRPF4 PRPSAP1 PRRC2C PSIP1 PSMD14 PSMG1 PSMG3 PTCD3 PTDSS1 PTGR1 PTMA PTPN11 PTRH2 PWP1 PXN QSOX2 RAB10 RAB8A RABL6 RAD21 RAD50 RANBP1 RAP1GDS1 RBM10 RBM12 RBM17 RCL1 RDH10 RNPS1 RPA2 RPL14 RPL18A RPS28 RRP1B RSU1 S100A10 SAAL1 SACM1L SAP18 SBDS SCAMP3 SDHA SEC11A SEC61B SEPTIN9 SF3B5 SFN SH3GLB1 SH3GLB2 SHTN1 SIL1 SKIC8 SLC25A10 SLC25A13 SLC25A4 SLC25A5 SMC2 SMCHD1 SNX6 SOAT1 SOD1 SPAG9 SPCS2 SQOR SQSTM1 SRRM1 SRSF5 STAG2 STT3A STX7 STXBP1 SYNPO2 TAGLN TALDO1 TARS1 TBCB TBCE TES TFG THOC1 THOC2 TJP1 TK1 TKT TM9SF3 TMED2 TMEM205 TOM1 TOM1L2 TOR1AIP1 TPT1 TRA2A TRAP1 TRIM25 TRIP13 TSNAX TTC27 TXN TXNRD1 U2SURP UAP1 UBA6 UBE2C UBE2G1 UBE2M UBE2S UBE2T UBE4B UBLCP1 UBTF UBXN7 UHRF1 UMPS UTP14A UTP15 UTP18 UTP20 VAT1 VIM VPS26A VPS4A WASHC4 WDR12 WDR26 WDR36 WDR43 WDR77 WDR82 XPOT XRN2 YKT6 ZC3HAV1L ZFR ZPR1 ZYX

Column: srep26093-s8.xls-1-Gene_names
Caption: Supplementary Dataset 7
Genes (710): AAMP AASDHPPT ABCD3 ABCE1 ABHD10 ACAA1 ACADVL ACAT1 ACBD3 ACLY ACO1 ACOT1 ACOT9 ACTG1 ACTN1 ACTR1A ADSL ADSS2 AGK AGL AGR2 AHNAK AIP AK2 AKR1C1 ALDH16A1 ALDH18A1 ALDH1A1 ALDH2 ALDH3A2 ALDOC ALG3 AMOT ANAPC7 ANP32B ANXA1 ANXA2 ANXA5 ANXA6 AP1M1 AP2M1 APEH APMAP APOBEC3B APOO AQR ARF5 ARF6 ARFGAP3 ARHGAP17 ARHGEF7 ARPC1A ARPC1B ARPC5 ASNS ASPH ATG3 ATL3 ATP1B1 ATP5MF ATP5MG ATP5MK ATP5PF ATP6V0A1 ATP6V1H ATPAF1 ATPAF2 ATXN2L BAG2 BAG3 BCAS2 BCCIP BCL2L13 BCLAF1 BCS1L BID BLVRB BOP1 BPNT1 BSG BYSL BZW2 C12orf57 C1QBP CA2 CALD1 CAND1 CANX CAP1 CAP2 CAPN1 CAPN2 CAPNS1 CAPRIN1 CBFB CBR1 CBS CBX5 CCDC124 CCN2 CCT8 CDC123 CDC5L CDC73 CDK2 CDK4 CDKN2A CELF1 CERS2 CFDP1 CHD1L CHP1 CIRBP CISD2 CKAP2 CKB CKMT1A CLASP1 CLIC1 CLTA CMBL CNN2 COIL COLGALT1 COMMD4 COMT COPS2 COPS6 CORO1B COTL1 COX6B1 COX7A2 CPNE3 CPSF2 CPSF6 CPSF7 CRIP2 CRKL CRTAP CRYZ CSNK1A1 CTNND1 CTPS1 CTSB CTSC CUL2 CUL3 CUL4B CWC27 CWF19L1 CYP51A1 DARS1 DBI DBNL DCAF13 DCAF7 DCK DCTN1 DCTN2 DCTPP1 DCUN1D5 DCXR DDB1 DDX1 DDX17 DDX18 DDX39A DDX39B DDX50 DENR DFFA DHPS DHRS7 DHX29 DIABLO DIS3 DLD DLGAP5 DNAAF5 DNAJC2 DNTTIP2 DOHH DPM1 DPP3 DPY30 DPYSL2 DSTN DUSP3 DYNC1I2 DYNLL1 DYNLRB1 DYNLT1 EBNA1BP2 ECHDC1 EEF1A2 EFHD2 EIF1 EIF2S1 EIF3J EIF4A3 EIF4E EIF4H ELAC2 ELOVL1 EMD EML4 ENAH ENOPH1 EPHA2 EPHX1 ERI1 ERO1A ESD ETFB EXOSC2 EXOSC3 EXOSC7 EZR FAM162A FAR1 FBXO2 FDPS FEN1 FERMT2 FHL1 FIS1 FKBP1A FKBP2 FKBP5 FKBP8 FLNA FLNB FUBP3 FXR1 FXR2 G6PD GAK GALE GAPDH GATD3 GCLC GCLM GCSH GDI2 GEMIN4 GET3 GFM1 GFUS GIPC1 GLA GLDC GLO1 GLOD4 GLUD1 GMFB GMPPA GMPPB GNE GNL1 GNL3 GNPDA1 GNPNAT1 GOLPH3 GORASP2 GPD2 GRWD1 GSR GSTK1 GSTM3 GSTO1 GSTP1 GYG1 H2AZ2 H2BC13 H2BC26 H4C1 HACL2 HADH HCFC1 HDHD5 HEATR3 HEBP1 HECTD1 HEXA HEXB HIBADH HINT2 HK1 HLTF HMBS HMGB1 HMOX1 HMOX2 HNRNPA3 HNRNPDL HNRNPH2 HNRNPLL HPRT1 HSD17B11 HSD17B12 HSD17B4 HSPA1A HSPE1 HSPH1 HTATSF1 IARS1 IDH1 IFIT5 IFT25 IGF2BP1 IGF2BP2 IGF2BP3 ILK IMPDH1 IMPDH2 INA IPO11 IPO4 IRS4 ISYNA1 ITGAV ITGB1 KCTD12 KDELR1 KDM1A KHSRP KLC1 KPNA2 KPNA3 LACTB2 LAMC1 LAMP1 LAMP2 LASP1 LBR LGALS1 LIMS1 LMNA LPCAT1 LPP LRRC40 LSM12 LSM2 LSM3 LTA4H LUC7L2 LUC7L3 LYPLA1 M6PR MAGED2 MAP1LC3B MAP2 MARCKS MBOAT7 MCCC2 MCMBP MDN1 ME1 METAP2 MIX23 MKI67 MLEC MOB1A MOV10 MPI MPST MRE11 MRI1 MRPL23 MRPL38 MRPL4 MRPL44 MRPL47 MRPL49 MRPL50 MRPL58 MRPS17 MRPS18B MRPS22 MRPS34 MRPS35 MSN MT-CO2 MTAP MTHFD2 MTR MTX2 MYBBP1A MYG1 MYH10 MYH9 MYL9 MYO1B MYO1C MYOF NAA10 NAA50 NACC1 NASP NAT2 NCAPG2 NCAPH NCDN NCEH1 NCKAP1 NDUFB10 NDUFS1 NDUFS8 NENF NES NFKB2 NFU1 NHERF1 NIP7 NIT2 NLN NNT NOC4L NONO NOP2 NPC2 NPM1 NPM3 NQO1 NSDHL NT5C2 NT5DC1 NT5DC2 NUBP2 NUDCD1 NUDCD2 NUFIP2 NUP107 NUP214 NUP58 NUP85 NUP98 NXN OAT OCIAD1 OGA OGFR OGT ORC3 OSBPL9 OXCT1 P3H1 PAFAH1B3 PAIP1 PAK2 PAPSS1 PARP1 PARVA PAWR PBDC1 PBK PCBP2 PCK2 PCMT1 PCYT1A PDAP1 PDCD10 PDCD6 PDCL3 PDHB PDLIM1 PDLIM5 PDS5A PEBP1 PFAS PFDN6 PFKL PFKM PFKP PGAM5 PGRMC1 PHGDH PICALM PIN1 PIN4 PIR PITPNB PLAA PLD3 PLEC PLIN3 PLOD1 PLOD2 PLS1 PLS3 PMVK POLD1 POLDIP2 POLR2A PPAT PPIB PPIH PPME1 PPP2R5A PQBP1 PRDX4 PRIM2 PRKAA1 PRKAR1A PRKD2 PRMT3 PROCR PRP4K PRPF19 PRPF4 PRPS1 PRPSAP1 PRPSAP2 PRRC2C PSAT1 PSMC2 PSMD10 PSMD14 PSME1 PSME2 PSMF1 PSMG1 PTCD3 PTGES2 PTGR1 PTMA PTPN11 PTRH2 PUM3 PWP1 PYCR2 PYGL QSOX2 RAB10 RAB13 RAB18 RAB21 RAB32 RAD21 RAD50 RANBP1 RBBP4 RBM10 RBM12 RCC1 RCN1 RECQL RHEB RNPS1 RPA3 RPAP3 RPL22L1 RPL26L1 RPL28 RPS11 RPS19 RPS27 RPS28 RPTOR RRAS RRAS2 RRM1 RRP1B RRS1 RTCA RTCB RTN4 S100A10 S100A11 S100A13 SAAL1 SACM1L SBDS SCAMP3 SCFD1 SCP2 SEC24B SEC24D SEC61B SEH1L SEPTIN11 SEPTIN9 SERBP1 SERPINH1 SF3B5 SFN SFPQ SH3BGRL3 SH3GLB2 SHTN1 SLC1A5 SLC25A11 SLC25A5 SLC3A2 SMARCA5 SMC1A SMC3 SMU1 SNRPA SNRPC SNRPG SNX6 SOAT1 SON SORD SPAG9 SPCS2 SPR SPTLC2 SQOR SQSTM1 SRI SRP14 SRPRB SRSF10 SRSF4 SRSF5 STAG2 STAT1 STT3A STX7 SUPT5H SUPT6H SYMPK TAGLN TALDO1 TBCA TBCD TCEA1 TCOF1 TES THOC1 THOC3 THUMPD1 THUMPD3 TIA1 TIGAR TIMM13 TIMM17A TJP1 TK1 TKT TM9SF3 TMEM43 TMSB4X TOE1 TOM1 TOR1AIP1 TPD52 TPM3 TPM4 TRA2A TRIP13 TRIP6 TRMT10C TSNAX TTN TUBB2B TUBB3 TUBB6 TWF1 TXNDC12 TXNRD1 TYMS U2AF2 UAP1 UBA3 UBE2C UBE2E1 UBE2G1 UBE2O UBE3A UBE4B UBXN7 UCHL3 UFD1 UGDH UGGT1 UHRF1 UPF1 UQCRFS1 UROD USP14 USP15 USP9X UTP15 UTP18 VAPA VASP VCL VPS26A VPS45 VRK1 VTA1 WASHC4 WDR1 WDR12 WDR26 WDR43 WDR82 XPOT YARS1 YME1L1 YWHAE ZC3H15 ZC3HAV1L ZFR ZNRD2 ZPR1 ZYX

Column: srep26093-s9.xls-1-Gene_names
Caption: Supplementary Dataset 8
Genes (770): AAMP ABCD3 ABCE1 ABHD10 ACAA1 ACADVL ACBD3 ACO1 ACOT1 ACOT9 ACSL1 ACTG1 ACTR1A ACTR3 ADRM1 ADSL ADSS2 AGK AGL AGR2 AHNAK AIFM1 AIMP2 AK2 AKR1C1 ALDH16A1 ALDH18A1 ALDH1A1 ALDH2 ALDH3A2 ALDH7A1 ALDOC ALG3 AMOT ANAPC7 ANP32A ANP32B ANXA1 ANXA2 ANXA5 AP1B1 AP1M1 AP2A2 AP2M1 APEH APMAP APOBEC3B APOO AQR ARF5 ARF6 ARFGAP3 ARL1 ARPC1A ARPC1B ARPC3 ARPC5 ASNS ASPH ATG3 ATL3 ATP5F1A ATP5F1B ATP5MF ATP5MG ATP5MK ATP5PF ATP6V0A1 ATPAF1 ATXN10 BAG2 BAG3 BCAP31 BCAS2 BCL2L13 BCLAF1 BLVRA BLVRB BPNT1 BSG BTF3L4 BYSL C12orf57 C1QBP CA2 CALD1 CAND1 CANX CAP2 CAPN1 CAPNS1 CASP3 CBFB CBR1 CBS CCDC124 CCN2 CCT8 CDC123 CDC5L CDC73 CDK2 CDK4 CDK5 CDKN2A CDV3 CELF1 CENPV CERS2 CFDP1 CFL2 CHD1L CHD4 CHP1 CIRBP CKAP2 CKB CKMT1A CLASP1 CLIC1 CMBL CNN2 CNN3 COIL COLGALT1 COMMD4 COMT COPG2 COPS2 CORO1B COTL1 COX4I1 COX6B1 COX7A2 CPSF2 CPSF6 CPT1A CRIP2 CRKL CRTAP CRYZ CSK CSNK2A3 CSNK2B CSTF2 CTNND1 CTPS1 CTSB CTSC CUL2 CUL4B CUL5 CWC27 CYC1 CYP51A1 DAP3 DARS2 DBNL DCAF13 DCK DCP1A DCTN2 DCTPP1 DCUN1D5 DCXR DDB1 DDRGK1 DDX1 DDX17 DDX18 DDX39A DDX39B DDX50 DENR DFFA DHFR DHPS DHRS7 DHX29 DHX30 DIABLO DIS3 DLD DNAJA3 DNAJC2 DNMT1 DNPH1 DNTTIP2 DOHH DPM1 DPP3 DPYSL2 DSTN DTYMK DUSP3 DYNLL1 EBNA1BP2 ECH1 ECHDC1 ECI2 ECPAS EEF1A2 EEF1E1 EFHD2 EFTUD2 EIF1 EIF2S1 EIF4A3 EIF4H EIF5B ELAC2 ELOVL1 EMD EML4 ENAH ENO2 ENOPH1 EPHA2 EPHX1 ERI1 ERO1A ERRFI1 ESD ETFB EXOSC2 EXOSC3 EXOSC7 EZR FAH FAR1 FARSA FARSB FBXO2 FDPS FEN1 FERMT2 FHL1 FIS1 FKBP1A FKBP3 FKBP5 FKBP8 FLNA FTO FUBP3 FXR1 FXR2 G6PD GAK GAPDH GAPVD1 GATD3 GCLC GCLM GEMIN4 GET3 GFUS GGH GLA GLO1 GLOD4 GMPPA GMPPB GNL3 GNPDA1 GNPNAT1 GOLPH3 GPD2 GRB2 GRWD1 GSR GSTM3 GSTO1 GSTP1 GTF2I GYG1 H2BC13 H2BC26 HACL2 HADH HCFC1 HDAC1 HDHD5 HEATR3 HEBP1 HECTD1 HEXA HEXB HEXIM1 HIBADH HIBCH HLTF HMBS HMGCS1 HMOX1 HNRNPA2B1 HNRNPA3 HNRNPAB HNRNPDL HNRNPH1 HNRNPH2 HNRNPU HNRNPUL1 HPRT1 HSD17B10 HSD17B11 HSD17B12 HSD17B4 HSP90AA1 HSPA14 HSPA1A HSPE1 HSPH1 HTATSF1 IARS1 IDH1 IFIT5 IFITM3 IFT25 IGF2BP1 IGF2BP2 IGF2BP3 ILK IMPDH1 IMPDH2 INA INTS3 IPO11 IPO4 IPO8 IRS4 ISYNA1 ITGAV ITGB1 ITPA KCTD12 KDM1A KHSRP KIF14 KIF2A KIF5B KPNA2 KPNA3 LACTB2 LAMC1 LAMP1 LAMP2 LAMTOR1 LASP1 LGALS1 LIMS1 LMNA LPCAT1 LPP LRRC40 LSM12 LTA4H LUC7L2 LUC7L3 LYPLA1 M6PR MAD2L1 MAGED2 MAP1B MAP1LC3B MAP2 MARCKS MATR3 MCCC2 MCMBP MDN1 ME1 METAP2 MGST3 MIX23 MKI67 MLEC MLLT11 MOB1A MOB4 MOV10 MPI MPST MRE11 MRI1 MRPL23 MRPL47 MRPL49 MRPL50 MRPS17 MRPS34 MRPS35 MSN MT-CO2 MTHFD1 MTPN MTR MTX2 MYBBP1A MYH10 MYH9 MYL9 MYO1B MYO1C MYOF NAA15 NAA50 NAP1L4 NASP NAT2 NCAPD2 NCAPG2 NCAPH NCDN NCEH1 NCKAP1 NCLN NDC1 NDUFB10 NDUFS1 NDUFS2 NDUFS3 NDUFS8 NEFH NENF NES NFKB2 NFU1 NHERF1 NIFK NIP7 NIT2 NME2 NOC3L NONO NOP2 NPC2 NPM1 NQO1 NR2C2AP NSDHL NT5C2 NT5DC1 NT5DC2 NUCB1 NUDCD1 NUFIP2 NUP107 NUP214 NUP50 NUP85 NUP98 NXN OAT OCIAD1 OGDH OGFR OGT ORC3 OSBPL9 OXCT1 PABPN1 PAF1 PAFAH1B3 PAIP1 PAPSS1 PARP1 PARVA PBDC1 PBK PCBD1 PCBP2 PCK2 PCYT1A PDCD10 PDCD11 PDCL3 PDHB PDLIM1 PDLIM5 PEBP1 PEF1 PEPD PFAS PFDN6 PFKL PFKM PFKP PFN1 PGAM5 PGRMC1 PHGDH PIN1 PIN4 PITRM1 PLAA PLD3 PLEC PLIN3 PLOD1 PLOD2 PLS1 PLS3 PMVK PNPO POLD1 POLDIP2 POLR2G PON2 PPAN PPAT PPIB PPME1 PPP1R7 PPP2R5A PPP6R3 PPT1 PQBP1 PRDX1 PRDX2 PRDX4 PRDX6 PRIM2 PRKD2 PRMT5 PROCR PRPF19 PRPF4 PRPF8 PRPS1 PRPSAP2 PRRC2C PSMD10 PSMD14 PSME1 PSME2 PSMF1 PSMG1 PTCD3 PTGES2 PTGR1 PTMA PTPA PTPN11 PTRH2 PUM3 PWP1 PYCR2 PYGL PYM1 RAB10 RAB18 RAB21 RAB32 RAB34 RABL6 RAD21 RAD50 RALY RANBP1 RBBP4 RBM10 RBM17 RBM28 RBM3 RBM39 RBM4 RBMX RCC1 RCL1 RCN1 RDH10 RDH11 RECQL RFC2 RFC4 RHEB RPA1 RPA2 RPA3 RPAP3 RPL15 RPL19 RPL22 RPL22L1 RPL28 RPP30 RPS11 RPS15A RPS27 RPS28 RPS7 RPTOR RRAS RRAS2 RRM1 RRP1B RRS1 RTCA RTCB RTN4 RTRAF S100A10 S100A11 S100A13 SAAL1 SACM1L SAP18 SAR1A SBDS SCAMP3 SCFD1 SCP2 SDHA SDHB SEC23IP SEC24D SEC31A SEC61B SEPTIN11 SEPTIN9 SERBP1 SERPINH1 SET SF3B5 SFN SFPQ SH3BGRL3 SHTN1 SIL1 SKIC8 SLC1A5 SLC25A10 SLC25A11 SLC25A4 SMARCA1 SMARCA5 SMARCC1 SMC1A SMC2 SMC3 SNRNP200 SNRPA SNRPC SNRPG SNX6 SOAT1 SON SORD SPAG9 SPR SPTLC2 SQOR SQSTM1 SREK1 SRI SRM SRP14 SRPRB SRSF1 SRSF10 STAG2 STAT1 STT3A STX7 STXBP1 SUPT5H SUPT6H SYMPK TACO1 TAGLN TALDO1 TARDBP TBCD TCEA1 TCOF1 TECR TES TFG THOC3 THUMPD1 THUMPD3 TIA1 TIMM13 TIMM17A TIPRL TJP1 TK1 TMEM43 TMOD3 TMPO TMSB4X TOE1 TOM1 TOM1L2 TOMM40 TOP2A TPD52 TPM3 TPM4 TPP2 TRA2A TRIP13 TRIP6 TRMT10C TRRAP TSNAX TTN TUBB2B TUBB3 TUBB6 TWF1 TXNDC12 TXNRD1 TYMS U2AF1 U2AF2 UAP1 UBA2 UBA3 UBE2C UBE2E1 UBE2G1 UBE2M UBE2O UBE2S UBE2T UBE3A UBE4B UCHL3 UFD1 UGDH UGGT1 UMPS UNC45A UPF1 UQCRC1 UQCRC2 UQCRFS1 USP14 USP15 USP9X UTP15 UTP18 VAPA VASP VBP1 VCL VKORC1 VPS26A WARS1 WASHC4 WDR1 WDR12 WDR26 WDR36 WDR75 XPO5 XPOT XRN2 YARS1 YKT6 YME1L1 YWHAE ZC3H15 ZC3HAV1 ZC3HAV1L ZFC3H1 ZFR ZYX

Column: srep26093-s7.xls-1-Gene_names
Caption: Supplementary Dataset 6
Genes (268): AAMP ABCE1 ACADM ACAT1 ACOT9 ACSL1 ADSS2 AGR2 AHCYL1 AKR1C1 AKR7A2 ALDH16A1 ALDH1A1 ALDH3A2 ALG3 ANXA5 APOBEC3B APOO ARF6 ARFGAP3 ARHGAP1 ARMC10 ARPC3 ASPH BIN1 BLMH BLVRB BRAT1 BTF3L4 C12orf57 CAP2 CASP3 CAVIN1 CC2D1A CCAR1 CCN2 CDC123 CDC5L CFL2 CIAO2B CKB CLPTM1 CNN1 COMMD4 COMMD9 COPS6 CPOX CPSF6 CRKL CTNNA1 CTSC CUL4A DARS2 DBNL DDT DHX16 DHX29 DIS3 DLGAP5 DNPH1 DNTTIP2 DOHH DPM1 DPYSL2 DTYMK ECI2 EEA1 EFHD2 ENAH EPHX1 ERI1 ERO1A ERP44 ERRFI1 EXOSC2 EXOSC3 FADS2 FASTKD2 FERMT2 FRYL FSCN1 FUBP3 G6PD GART GCLC GCLM GFUS GLMN GNL1 GNPNAT1 GRSF1 GSR GSS GSTK1 GSTP1 HADH HDGF HEXIM1 HIBADH HLTF HMOX1 HMOX2 HSD17B12 HSD17B4 HSPA1A HSPH1 HYPK IDH1 IFT25 IKBIP INA ITGAV KDELR1 KIF4A LAMP1 LAMTOR5 LPCAT1 LRSAM1 LRWD1 MAP1B MAP2 ME1 METAP2 MFGE8 MGST3 MLLT11 MOV10 MRI1 MRPL1 MRPL13 MRPL49 MRPL50 MYADM MYDGF MYL9 MYOF NAGK NCAPD3 NCAPH NCEH1 NDUFA10 NDUFB10 NDUFS1 NES NIBAN2 NIP7 NLRP2 NOB1 NOC3L NPC2 NQO1 NQO2 NUDCD1 NUFIP2 NUP155 NUP50 OAT OGDH OGFR OSBPL9 OXCT1 PCK2 PDAP1 PDLIM7 PEPD PFKP PGM2 PGRMC1 PI4KB PIN1 PLS3 POLDIP2 POLR2G PPP2R5A PQBP1 PRDX1 PRKACA PRPF31 PRRC2C PSIP1 PSMG1 PSMG3 PTDSS1 PTGR1 PTMA PTPN11 PXN QSOX2 RAB10 RAB8A RAD21 RAD50 RANBP1 RAP1GDS1 RBM10 RBM17 RDH10 RPA2 RPL14 RPS28 RRP1B RSU1 S100A10 SACM1L SAP18 SBDS SCAMP3 SEC61B SEPTIN9 SFN SH3GLB1 SHTN1 SIL1 SLC25A4 SMC2 SMCHD1 SNX6 SOAT1 SOD1 SPAG9 SPCS2 SQOR SQSTM1 SRRM1 STAG2 STT3A SYNPO2 TAGLN TALDO1 TARS1 TBCB TES TFG TJP1 TK1 TKT TM9SF3 TMED2 TMEM205 TOM1L2 TPT1 TRA2A TRIP13 TTC27 TXN TXNRD1 UAP1 UBE2C UBE2G1 UBE2M UBE2S UBE4B UBLCP1 UBTF UHRF1 UMPS UTP14A UTP15 UTP18 UTP20 VAT1 VIM VPS26A VPS4A WDR77 XPOT ZC3HAV1L ZYX

Column: srep26093-s6.xls-1-Gene_names
Caption: Supplementary Dataset 5
Genes (427): AAMP AASDHPPT ABCD3 ABCE1 ACADM ACAT1 ACOT9 ACSL1 ADRM1 ADSS2 AGR2 AHCYL1 AIP AKR1C1 AKR7A2 ALDH16A1 ALDH1A1 ALDH3A2 ALG3 ANXA5 APOBEC3B APOO ARF6 ARFGAP3 ARHGAP1 ARMC10 ARPC3 ASPH ATP1B1 ATP5MG ATP5PB ATP5PF ATP6V1C1 ATPAF2 BCCIP BCS1L BIN1 BLMH BLVRB BPNT1 BRAT1 BRIX1 BTF3L4 BZW2 C12orf57 CAP2 CASP3 CAVIN1 CBR1 CBS CC2D1A CCAR1 CCN2 CDC123 CDC5L CDV3 CELF1 CENPV CFDP1 CFL2 CHD1L CHP1 CIAO2B CKAP2 CKB CLPTM1 CNN1 COMMD4 COMMD9 COPS6 COTL1 COX6B1 COX7A2 CPOX CPSF6 CRKL CSK CSNK2A3 CTNNA1 CTSB CTSC CUL3 CUL4A CUL5 CYP51A1 DARS2 DBNL DCAF7 DCP1A DDT DHFR DHX16 DHX29 DIS3 DKC1 DLD DLGAP5 DNMT1 DNPH1 DNTTIP2 DOHH DPM1 DPY30 DPYSL2 DTYMK DYNLT1 ECI2 EEA1 EFHD2 EML4 ENAH EPHX1 ERI1 ERO1A ERP44 ERRFI1 EXOSC2 EXOSC3 FADS2 FAH FASTKD2 FBXO2 FDPS FERMT2 FRYL FSCN1 FTO FUBP3 FXR2 G6PD GAK GAPVD1 GART GCLC GCLM GCSH GFUS GGH GLMN GNL1 GNL3 GNPNAT1 GRSF1 GSR GSS GSTK1 GSTP1 H2AZ2 HACL2 HADH HCFC1 HDGF HDHD5 HEXIM1 HIBADH HLTF HMBS HMGCS1 HMOX1 HMOX2 HSD17B10 HSD17B11 HSD17B12 HSD17B4 HSPA14 HSPA1A HSPH1 HYPK IDH1 IFT25 IKBIP INA IPO11 ISYNA1 ITGAV KDELR1 KIF2A KIF4A LAMP1 LAMTOR1 LAMTOR5 LBR LMNA LPCAT1 LRSAM1 LRWD1 LSM12 M6PR MAD2L1 MAP1B MAP2 MCMBP ME1 METAP2 MFGE8 MGST3 MLLT11 MOB1A MOB4 MOV10 MPST MRI1 MRPL1 MRPL13 MRPL47 MRPL49 MRPL50 MRPL58 MRPS18B MTPN MYADM MYDGF MYL9 MYOF NAA10 NAA50 NAGK NCAPD3 NCAPH NCDN NCEH1 NCLN NDC1 NDUFA10 NDUFAB1 NDUFB10 NDUFS1 NES NFKB2 NIBAN2 NIP7 NLN NLRP2 NOB1 NOC3L NOC4L NPC2 NPM1 NQO1 NQO2 NR2C2AP NUCB1 NUDCD1 NUDCD2 NUFIP2 NUP107 NUP155 NUP50 OAT OGDH OGFR OSBPL9 OXCT1 PAF1 PCK2 PCYT1A PDAP1 PDLIM5 PDLIM7 PEPD PFKP PGM2 PGRMC1 PI4KB PIN1 PITRM1 PLIN3 PLS3 POLDIP2 POLR2A POLR2G PON2 PPAN PPIH PPP2R5A PQBP1 PRDX1 PRDX6 PRKACA PRKAR1A PRPF31 PRRC2C PSIP1 PSMF1 PSMG1 PSMG3 PTDSS1 PTGR1 PTMA PTPA PTPN11 PTRH2 PUM3 PXN PYCR2 PYM1 QSOX2 RAB10 RAB13 RAB21 RAB32 RAB34 RAB8A RAD21 RAD50 RANBP1 RAP1GDS1 RBM10 RBM17 RBM28 RCC2 RDH10 RDH11 RFC2 RFC4 RPA2 RPF2 RPL14 RPP30 RPS28 RRP1B RSU1 S100A10 SACM1L SAP18 SBDS SCAMP3 SEC23IP SEC24B SEC31A SEC61B SEH1L SEPTIN9 SFN SH3GLB1 SHTN1 SIL1 SLC25A3 SLC25A4 SLC38A2 SMARCA1 SMC2 SMCHD1 SMU1 SNX6 SOAT1 SOD1 SON SPAG9 SPCS2 SQOR SQSTM1 SREK1 SRRM1 SRSF10 STAG2 STAT1 STK26 STT3A SYNPO2 TACO1 TAGLN TALDO1 TARS1 TBCB TECR TES TFG TIA1 TIGAR TIPRL TJP1 TK1 TKT TM9SF3 TMED2 TMEM205 TMOD3 TMPO TOM1L2 TOR1AIP1 TPP2 TPT1 TRA2A TRIP13 TRMT10C TRRAP TTC27 TXN TXNRD1 TYMS UAP1 UBE2C UBE2G1 UBE2M UBE2S UBE2T UBE4B UBLCP1 UBTF UGDH UHRF1 UMPS UQCRFS1 UTP14A UTP15 UTP18 UTP20 VAT1 VIM VKORC1 VPS26A VPS4A VRK1 WARS1 WDR12 WDR36 WDR77 WDR82 XPOT XRN2 YME1L1 ZC3HAV1L ZFC3H1 ZFR ZNRD2 ZYX

Column: srep26093-s15.xls-1-Gene_names
Caption: Supplementary Dataset 14
Genes (27): AKR1C1 ALDH16A1 ALDH1A1 ARFGAP3 BLVRB CRKL ENAH EPHX1 G6PD GCLC GCLM GSR GSTP1 HMOX1 IDH1 LPCAT1 ME1 NQO1 OAT RAB10 SEC61B SOAT1 SQOR SQSTM1 TALDO1 TXNRD1 ZC3HAV1L
